Paper: PMC11683256
Gene lists read by software from the paper's tables and supplementary files (Rummagene). Names were converted to human gene symbols, whatever the organism studied; row order is not kept.

Column: main.nxml-Table_2-Targets
Genes (8): STAT1, MATN2, TRAF6, CTLA4, FOXP3, IL4, PDE3B, SOCS1
